Paper: PMC9169400
Gene lists read by software from the paper's tables and supplementary files (Rummagene). Names were converted to human gene symbols, whatever the organism studied; row order is not kept.

Column: 12920_2022_1277_MOESM3_ESM.xlsx-Supplementary_Table_1-Unnamed_1
Caption: based on the genes surrounding the fusion or reads containing the translocation (Additional file **3**)  Additional file3: Table S1. Table of gene fusions detected and selected for validation including chromosome information and the number of reads in DNA and RNA level
Genes (139): RAPGEF5 TSPAN8 RAB21 PLXDC2 ARHGEF5 CYTH1 RIGI ARPC3 HVCN1 SEPTIN4 SLC6A16 DENND11 GTF2H2 COL6A3 LSAMP KHDRBS2 FIGLA NEK10 ARMCX1 SLC4A8 RASA4B ADD2 TBX15 PLEKHM1 CYP2E1 PACSIN2 ELK3 SLC13A3 HIVEP1 SCARF2 ANO1 CCDC146 MAPK8IP1 SMN1 DHX9 HLA-C MALL VAMP5 ACR TMEM120A CPM NUP35 SGCD CAPN3 ZMYM5 ANO2 ABCA6 TMEM131L ANKDD1A SEC61A2 DNAH11 PHKG1 PDE8A PPP4R2 TMEM17 NME4 GOLPH3 MNT RBP5 DCDC2B ZNF510 BACH1 SLC16A8 HMGA2 TAFA2 NUMBL ZNF776 SLC71A2 DNAH1 TMSB4X DNA2 ZNF782 NBPF1 NINL AMZ2 RNF34 MLXIP TSFM PRKAA1 APMAP RPS14 IL11RA SNRNP200 EXT2 CSRP2 HFE TAS2R5 LRRC37A2 COLQ LGALS9 CBX3 NOXRED1 ARHGAP27 IL16 CNOT2 SPATA45 KCNMB4 PTPRB HIF3A EFCAB14 ACTN4 TMOD4 TMED8 TMPRSS5 ELOA C19orf18 PIGX MMP24OS ATP6V1B1 CCDC30 USP50 FAM76A NBPF8 ZMAT3 DYRK1B PIP5KL1 CRTC2 GRK3 PSMD11 AKNA CRCP UNC119B CLEC2D ATP5MC2 OFD1 IRAK3 ACACB STON1 BIRC6 FAM221A TAGLN NIT2 CLSTN1 ABCA9 ZNF18 RAB38 SCART1 NPIPA7 PXDNL
